Gene lists read by software from the paper's tables and supplementary files (Rummagene). Names were converted to human gene symbols, whatever the organism studied; row order is not kept.

Genes (11): GALNS, HYAL1, NAGLU, SGSH, GLB1, GUSB, ARSB, IDS, GNS, HGSNAT, IDUA
Column: 11011_2021_Article_892.nxml--Affected_gene; 11011_2021_Article_892.nxml--Mutated_gene
Caption: level in healthy cells of at least 8 MPS types/subtypes are indicated in Table **3**  Ion-related transcripts with especially high fold change of expression level in MPS cell lines related to HDFa cell lineIion bindingPOSTNCAPGPCOLCE2CDH2NOTCH3STK32BHEPHGALNT10WTIPFHL3SAR1AUSP12MAP2K1CRELD1PLCB4ENPP2SNX25DYNC1LI1ion transport/ion homeostasisTMEM38B

Genes (19): MAP2K1, SNX25, DYNC1LI1, SAR1A, ENPP2, CRELD1, PLCB4, CDH2, FHL3, POSTN, USP12, GALNT10, PCOLCE2, HEPH, NOTCH3, TMEM38B, CAPG, STK32B, WTIP
Column: 11011_2021_Article_892.nxml--Transcript

Paper: PMC8784502
